Paper: PMC8082500 (part 1 of 2)
Gene lists read by software from the paper's tables and supplementary files (Rummagene). Names were converted to human gene symbols, whatever the organism studied; row order is not kept.

Column: Table_2.XLSX-Sheet1-Gene_name
Caption: key modules of Tibetan pigs and Rongchang pigs, respectively. For the gene details, see **Supplementary Table 2**  List of tissue-specific genes for Tibetan pigs and Rongchang pigs. The first two columns in the table are the gene name and Ensembl ID. Columns 3–5 are the position coordinates of the gene. Columns 6–7 are information about the tissue-specific genes of Tibetan pigs, and the seventh column represents the TSI value of the Tibetan pig TS genes. Columns 8–9 are the information of Rongchang pig TS genes, and the ninth column represents the TSI value of the Rongchang pig TS genes  Click here for additional data file
Genes (267): GPR183, ASB2, FHL2, ASPA, SERPING1, MZB1, CHST2, SLC4A11, RCAN2, STK17B, DENND2D, PTH1R, SASH3, GJB1, MT3, MSMO1, B3GALT2, APOE, CES3, SESN2, FLVCR2, P2RY1, SEPTIN1, TLR1, SORD, FLNC, CTSL, TPMT, MFAP3L, ADAM8, LGALS3, CA4, NOX4, SLC41A1, C4A, AKR7A2, FYB1, SEMA4G, PDLIM3, SLC23A1, AKR1C2, TPI1, JCAD, TSPAN33, SLC4A4, SLN, AGT, PHKA1, GJA1, ABCA6, LDHA, PDZRN3, KIAA1191, PIP4K2A, IDI1, POU2AF1, CLDN10, XPNPEP2, DHCR7, PEBP4, NEBL, TM7SF2, CLU, CIDEB, C1orf210, AHSG, ITGA4, SRGN, LYZ, SEMA3B, PLPP7, TSPAN12, LOXL1, NPC2, GPD1, AK1, DDC, NCEH1, ARHGEF28, CD14, AMBP, GPAT3, VNN1, SLC15A2, TMEM38A, SCD, ACVRL1, SLC16A9, MYO6, SCN1B, DAB2, TSPAN2, FOS, ATF3, CDO1, YBX3, IL18, HOGA1, ITIH3, GRB7, ALDH1A1, GAPDH, ITIH4, C3, PPARG, ELN, LY9, ANKRD1, MACROD1, CD3D, GPSM3, CRYBG3, FMO5, PNP, MPEG1, VCAM1, PRIM2, BAIAP2L2, CROT, TRAT1, JPH1, HBB, ALDH1L1, PLPP4, RBP4, MYOF, BIN1, TRIP6, MSMB, CRYL1, BMPER, NCAM1, VAV1, SEMA7A, SLC7A8, TGFBI, C4BPB, EPB41L3, CD209, TCF7, SCRN2, EGR1, KCNK5, PTER, TPM1, NUMB, COL6A5, PHKB, CTSW, SMTNL2, FCN2, CP, RNF157, SMAD6, MSC, F5, PLAC9, HABP2, CYP7B1, APOA1, FHL1, PCSK6, BEX1, SLAMF7, PRXL2B, FN1, ENO3, C2, ATP1B1, ISM1, PGAM2, CA2, HRG, KLF4, SMYD3, MYO1D, MT1A, ALAS2, FADS6, CYP4F8, DOCK2, AQP11, ADORA3, ETNPPL, S100A6, PTPRCAP, HMGCS1, ART3, FGR, TIMD4, CYP1A1, PTPRC, CARNS1, BCAR1, HSPB8, CDH13, ARHGAP15, LCK, ENPEP, S100A1, SC5D, SLC38A3, PYGM, ENHO, LAD1, QSOX1, AOX1, CALCRL, BEX4, ARHGEF16, DAPL1, KLHL41, MBNL3, C9, APBB1IP, IL1R1, ATF4, DHCR24, MLLT11, TPM2, CD3G, CST6, HSD11B1, LPXN, ACTC1, NDRG1, CASP1, TTR, CD247, ADRA1A, CASQ2, PFKM, AASS, GAMT, PC, SELL, AGL, PKP2, ATF5, PLTP, ALDH1B1, PHGDH, DRAM1, PYGB, CD2, FADS1, ATP1A1, SDC3, FHOD3, CPT1B, JUNB, GPAM, FRAS1, NADK2, PGM1, MME, SYNPO2, MMP19, CAT, PAH, TF, TMEM100, ACTG2, PMM1, NCF4, RYR2, CCN1

Column: Table_5.DOCX-0-Gene_B
Caption: correlated between genes, except for between KDR gene and others (as shown in the **Supplementary Table 5**)  Correlation coefficients and p-values between candidate genes in the three validation groups (Diqing Tibetan pig, Tibetan sheep and yak)  Click here for additional data file
Genes (8): SMAD7, BCL6B, ATOH8, SMAD6, EPAS1, EGR1, CCN1, KDR

Column: Table_1.XLSX-Supplementary_table_S1-1-Gene_Name
Caption: The list of genes and the co-expression network for each tissue are shown in **Supplementary Table 1**  List of genes in the key modules of the six tissues of Tibetan pigs and Rongchang pigs  Click here for additional data file
Genes (266): EGLN1, RAF1, ADCY9, YBX3, USF2, ZFAND6, AMOT, SLC12A2, COPS3, TXNL4A, PSMC5, TFEB, PLEKHF1, SMIM8, NUDT15, EIF4EBP1, OSER1, SYNPO2, UBE3A, MKNK2, SLC16A5, COPS4, HBS1L, TPM3, PSMC2, RAB1B, GRB10, IRS1, SPR, SLC16A3, HINT3, TSC22D1, EPDR1, KCMF1, HIKESHI, ANXA7, ATF4, UCHL3, FHL1, ASB2, DUSP10, LIPE, HSPB8, TUBA4A, MRPL15, PDLIM3, ENO3, STUB1, IFRD1, NFATC3, CIPC, COPS8, EPB41L4B, SLN, CSDE1, LIMK1, TPRKB, UBXN1, DRAP1, PHKB, HCFC1R1, RHEB, TXNL1, CCDC43, C1orf21, TPM1, ARIH2, KLHL41, LMCD1, PPM1J, CALM1, UCHL5, TNFRSF12A, TMEM9B, DVL1, CAMK2G, PYGM, GPD1, PSME4, AGL, SLC22A16, ZFTRAF1, RAD23B, MCFD2, TPI1, PPP3CA, COMMD3, GYS1, DYRK1B, JPH1, MAN2A2, CHCHD1, PPP3CB, ZNF524, AK1, PPP1R3D, CLTB, PSMD12, UBR3, TMEM109, POLR2E, FBXL17, PNPLA2, PYGO1, TPM2, FAM174A, SYNJ2BP, E2F6, MNAT1, ATL2, MACROD1, SELENOI, HYAL3, SARS1, TESK1, MEMO1, UBALD1, DCAF6, TSLIG3C, SLC41A3, FXR1, GPRC5B, CCDC124, MCU, PKDCC, LNPK, COPS7A, ITGBL1, AIMP1, SLC25A25, SCN1B, PCBP1, PCMTD1, LDHA, KPNA3, BIN1, USP47, ZNF768, PAIP1, PSMD4, UXS1, ENHO, PRKCQ, AKT2, MEF2C, KBTBD8, NXN, BAG3, FHOD1, METAP1, NAA50, ZBTB44, LRRFIP1, CACNA2D1, IL13RA1, C8orf82, DSG2, NTPCR, CUL4A, SCNM1, STRAP, DNAJC7, UBE2D4, PGK1, PRKAB2, NFKBIL1, PLPP7, MAGEF1, FAM78A, ECPAS, PEBP4, STAT5B, PSMD13, BCL6, PACSIN3, PDZRN3, SETD7, EIF3I, DYSF, EMG1, FUNDC2, CARNS1, TEAD4, CNKSR1, MICU1, RAD23A, CHURC1, WIPF3, PREB, MAP3K20, RWDD1, PPP6C, RABGGTA, CEP85L, TRAPPC5, ZHX2, EEF1D, MLXIP, MSRB2, MPI, POLH, LAPTM4B, HOMER1, PRXL2B, NFIX, KIF1B, THAP11, TMEM242, EIF2S2, PHKA1, SMTNL2, ESD, WWP1, GAPDH, CDC37L1, TRIP10, TEX9, PFDN4, MAPKAPK2, STYX, P2RY1, FBXO31, PGM1, CRAT, ADSL, DIABLO, HTRA3, CALM3, PSPH, PFKM, EIF1, MBD3, PSMD11, TEAD1, TBCA, ANKRD28, TMEM38A, PHTF2, ASNS, SH3GLB1, CCNYL1, GPI, FAM114A2, CAPZA2, ARG2, ARAF, ABHD6, CUL5, SLC2A12, NTAQ1, SLC3A2, PSMC1, MAPRE3, GPD2, LRRC28, SYPL1, EEF2K, PGAM2, ABCB7, DNPH1, NPEPL1, AVEN, RNF157, RPS6KA3, FBXO22, UBALD2

Column: Table_1.XLSX-Supplementary_table_S1-2-Gene_Name
Genes (215): SGTA, VPS28, ABCC3, CYP7B1, TF, ACAT2, FADS1, DYRK2, CROT, C4BPB, CHPT1, NAA20, TMEM63B, NUTF2, ADRA1A, ACSL4, NECTIN3, TNK2, FDFT1, PAICS, FDPS, GJB1, PAFAH1B1, MMP19, ABHD2, C9, FN1, PCSK6, CARNMT1, SLAIN2, NFYC, NEK7, ATIC, MAPK14, ITIH4, MYO1B, ACSS2, C6orf136, IRGQ, PAPSS2, PTGR1, MRPL44, CES3, A2M, G0S2, AMBP, SCD, UBA3, HMGCS1, APOE, LANCL1, ASH2L, CYP2U1, UGDH, TSPAN6, FEM1C, NAP1L4, ABCA6, TTC39C, GAMT, ETNPPL, GGCX, RAB3GAP1, TRAK2, RTCA, FASN, SDC2, IL1R1, HMGCR, PREPL, GNPNAT1, C4A, USP24, SLC41A2, METTL17, MRPL17, AACS, C5, CDO1, PROS1, SC5D, ZBTB47, C2, DHCR24, PRDX2, BTBD2, GPC3, ACACA, MRPL35, SERPINF1, GPAM, AGT, AAGAB, CD14, PGAP4, TADA2B, SLC29A1, UAP1, MTMR2, HACD3, CRELD1, C4BPA, SLC35A4, ATAD1, TAF13, NADK2, ANGPTL4, SPATS2L, KIFBP, PCYOX1, CYP1A1, RBP4, IGFBP4, CFAP36, ACTR10, PAH, F5, ANO1, CRY2, GDE1, ITIH3, ACSL1, UGP2, GSS, NFIL3, NDRG2, NEK6, FMO5, NFIA, ATF5, EXOC5, RPS6KA2, FLOT1, CIDEB, ST6GAL1, MASP1, APOA1, WDTC1, ILK, KDM1A, TM7SF2, CLDND1, RCL1, NOP9, CEBPA, HSD11B1, AHSG, KIF5B, ABHD18, MSMO1, DNAJC1, AKR1C2, MRPL43, POSTN, TRAPPC6B, TSPAN3, STEAP3, STIP1, HDGFL2, GABARAPL2, TGDS, HRG, TTC4, QSOX1, GHR, ATOSA, CLU, ATP11C, ACTR8, PPP1R3B, RABGAP1, C3, CHPF, SMG5, CDH1, NSDHL, PMVK, GSTA4, INSIG1, KRT18, PTS, SERPING1, PDK4, MICAL3, AOX1, AP4S1, CYP51A1, ADIPOR2, ORMDL3, DCPS, MBNL3, CP, CTSL, FURIN, HSD17B7, MAP2K2, ATP2C1, ELMOD3, TTR, SBDS, IDI1, PHKA2, LGALS8, DHCR7, TNFAIP1, SQLE, IFT20, FADS6, ABCC1, ADAMTSL2, PCBD1, LMAN2L, MED8, SEMA4G, MTHFR

Column: Table_1.XLSX-Supplementary_table_S1-3-Gene_Name
Genes (157): DSP, DHRS11, ADAP1, DSC2, PSMD3, ZC2HC1A, EDNRA, PTGIS, TTLL1, TESC, B3GALT2, RYR2, SPON1, ABCD1, SPIRE2, ITM2A, SEMA3C, HADHB, CPT1B, RBPMS, LRIG1, SLC35B4, MIGA2, MRPL22, STARD7, TRAPPC2B, TUSC3, DCN, ISOC1, MARCHF3, DYM, GRAMD2B, FHL2, MGST3, TRIM37, TSPAN2, ABLIM1, MMP11, WDR13, RASL11B, HSPG2, TSPAN12, PRKAG1, MRRF, MTERF3, EHD4, NIBAN1, PHF19, PLPBP, TSPAN18, PLSCR4, NUBP1, CDH13, LAMB2, BMP5, CAMKK2, PKIG, EFCAB11, CEBPG, IVNS1ABP, ITGA5, PLA2G7, PIGC, MLX, LAMC1, HK1, MAST2, METRNL, CDK14, COX7A2, ACTC1, CASQ2, SMIM7, PYGB, ADCYAP1R1, PDLIM1, ENTPD6, IRX3, OLR1, RBPMS2, MTFR1L, CD99L2, DAPL1, MLLT11, MGLL, INPP5A, TCAF1, NEBL, CAST, SORBS1, SLC16A7, ZNF770, CPNE3, KLHDC8B, MAVS, FBXO32, CDH2, ECM2, MRPS33, A4GALT, SLCO3A1, PHLDB1, GNAI1, SLC41A1, GASK1B, EGLN3, S100A1, LUM, RAI2, CAMK2D, ATG4A, C1orf198, C1orf74, ASPN, OXCT1, MAP3K5, STK38L, ACOT9, C15orf61, ITGB6, PTDSS1, CDK18, UBC, TEAD2, NCAM1, MT3, MRPL39, SMYD3, ADCY6, RCAN2, GNB5, GATA6, PRNP, CCNY, ANKRD1, KCNH2, GJA1, IRAG1, TIGAR, NCEH1, PKP2, FHOD3, PAM, CRYBG3, IFT122, ICA1, NDUFAF7, ANKH, CIB2, STRN, FAR2, DCTN3, NID2, KCNJ8, SEPTIN8, ERCC4, GAS6

Column: Table_1.XLSX-Supplementary_table_S1-4-Gene_Name
Genes (200): RPS4X, PTPRCAP, CD3D, HBB, RPS23, PLOD1, POLR3C, NPM3, LCK, LPAR1, POU2AF1, RPS18, SLC25A20, TINAGL1, VBP1, ARPC2, ERAP2, RASGRP1, ERGIC2, ACTR3, VAV1, DDX50, PARP8, TIPE2, DARS1, MSC, LRIF1, METTL23, EIF4A2, PPARG, CACYBP, SEC11C, SPCS2, NT5C3A, RAN, NPM1, IPO5, CD2, RPS6, VCAM1, DENND2D, GPR34, GPR183, ME3, SNRPE, RPS9, RPL5, SMC6, NUP54, CD53, RACK1, ARPC5L, RPL30, H1-3, PDK1, GRK3, FUNDC1, TLR4, CRLF3, PRDX4, DRG1, ECD, EIF3E, RAC2, TMA7, STAMBPL1, CWC15, SLAMF7, APBB1IP, UTP4, RPS16, STK17B, RBFOX2, EEF1B2, RPL34, PPA1, PSMA1, ADORA3, RPLP2, BLVRB, NCF4, CDKAL1, USP15, WDR77, PTPRC, CMSS1, PPP1CC, IL7, IL18, TTC13, SERPINE2, HLF, GTF2A2, RPL21, RPS11, SNRPF, RPS6KC1, PLCL2, TLR1, RFC3, OSTC, CD86, CD5, UXT, EIF3H, RXYLT1, MTHFD2, SF3B6, PTPN2, PPM1A, MRPS18A, EXOSC9, EIF3L, ZMAT2, DCUN1D5, STK26, PTRH2, SNRPG, RABGAP1L, SELL, PDIA4, LYSMD2, NAP1L1, RPS28, RARRES1, RPL10A, GNL3, MZB1, CHST2, SGPL1, RPS8, GRB2, NSA2, SLC8B1, C7, RPL4, LPXN, MPEG1, EIF3M, TRAT1, WDR83OS, TFPI2, RNASEH2B, MSL2, ZNF277, PSIP1, CNP, SEMA7A, SEPTIN1, RPL29, EVI2B, NT5E, NT5C2, HSPA13, SRGN, RPA2, PSMA3, RAP1A, RPIA, ALAS2, HMCES, JAM3, ARHGAP15, RPS17, B3GALNT1, RAB8B, CNN1, RPL38, TGFBI, RPS21, PIP4K2A, IPO11, CSE1L, ITGA4, SPCS1, ART4, PRPS1, CD3G, RAB10, RPS5, SERBP1, SSR4, UST, ITGA9, RPS13, CAB39, LY9, RPS3A, NCKAP1L, CTSS, BTF3, VPS50, MDM2, RPS3, RPL11, EIF3G, MANBA, RPL26, SPCS3, CD247

Column: Table_1.XLSX-Supplementary_table_S1-5-Gene_Name
Genes (419): SNX19, KCNK5, C12orf43, SLC25A5, MRPL3, SLC35F5, PHGDH, ITGAV, TDP2, PTH1R, SYNGR1, MRPL50, APLP2, ACAD10, FAIM, SLC31A2, ATXN10, PLEKHG3, PDZD11, PDK3, MAGEH1, DZANK1, TPCN1, SMS, DEAF1, ALDH1B1, CLN6, MINDY3, TMX2, CDIP1, PLBD2, EMC3, PGCKA1, TRIP6, ATRN, HSDL1, MICU2, PRKCI, COX8A, PPM1L, CCDC6, TBC1D7, TUFM, SLC26A6, RRAGC, PC, TPRG1L, BMP1, NET1, EPB41L3, PPME1, MCAT, WASL, DCAF8, LDHD, PEX7, SCRN2, PRDM4, PLLP, TSPAN33, SLC4A4, SLC39A9, CPPED1, SPG7, CLCN3, PDPR, PLS1, GSR, LAMB1, TOMM40, KYAT3, DEF8, ERAL1, HARS2, MOCS1, NUMB, PFN2, CRYL1, EBAG9, FGFR3, PNP, STK25, SCAND1, IBTK, GALNT11, NDRG1, PLCB1, PEPD, DCAKD, DNAJB2, AP1B1, USP40, BAIAP2L2, ARHGAP24, RFESD, PFKFB2, KIAA1191, DNAJA3, MPPED2, SFRP1, KIFC3, NAPA, PCGF6, KANK1, NADSYN1, SLC23A1, SDC1, CCDC91, CTBP2, KLF9, HOGA1, FAM234A, ELP3, NSFL1C, CA4, LRBA, VAV3, MRPL49, SLC7A7, DNAJC11, POMGNT1, TRPC1, CPEB4, SYTL2, RHOBTB1, PTPRK, DMTN, WBP2, PLCL1, MGAT5, CTTNBP2, DAB2, TBC1D17, MFSD11, ALS2, LPIN1, LGMN, FBXL5, GNPTG, SLC25A44, GDI2, TM2D3, FMO4, COX15, PDK2, ARHGEF10L, IFT54, CDCP1, RBM47, ACOX3, GFM1, SERINC2, VSIG10, SLC25A26, OXNAD1, MRPL10, MAGED1, MINPP1, DNAJB12, PARK7, CST6, ARHGEF28, GUF1, TPMT, AKR1A1, COBLL1, EIF2A, OPLAH, TIMM44, UBL7, FAM20B, VASN, ARL4D, GAREM1, SCIN, DHX32, CNN3, P4HTM, AGAP1, MAPT, PFKFB3, PPARA, ZDHHC9, ABCB6, SPART, SIMC1, TCN2, LARP4, SLC15A2, DDOST, PLEKHA6, ENPEP, SLC44A3, DDO, SLC30A9, PWWP3B, UROD, NT5DC1, NABP2, AUH, RPL36AL, MAP3K15, PSEN2, IMMP2L, HECTD3, PALS1, ENDOD1, MXRA8, CHCHD4, DST, FARP1, FRAS1, PRR5L, PIGQ, CYP4F8, LMF1, PDHA1, IER3, GPHN, NOX4, PRXL2C, SLC6A8, LMBRD2, ARFGEF1, BCAR1, YTHDC2, SLC4A11, MAN1C1, PPFIBP2, STAU1, PTER, TMEM254, COMMD6, RNF5, SIAE, C1orf210, DDR1, RETSAT, ABHD15, CDK3, ZHX1, GLB1L, TFG, KIF21A, FAM131C, GAS2L1, TWF1, POMT1, ELAC2, ARHGEF16, TPP1, MTM1, POLR2H, DGKQ, DHRS7, MORF4L2, EPS8L2, ALDH6A1, CISD3, BMPR1B, AAR2, PAK1, PLPP4, TMEM184A, ASRGL1, EIF1B, CARHSP1, XPNPEP1, FOXN3, ASPA, GRB7, CDR2L, LETM1, PPP1R1B, RAB29, IARS2, PMM1, BCR, MME, TBC1D10A, PTRH1, TM9SF4, SSX2IP, DDB1, SLC16A6, DPYD, DMXL1, PRIM2, TLR3, SAT2, FBXL4, MFAP3L, BEX4, AARS1, EVI5L, ADM, BDH2, FAF1, PCYT1A, MCCC2, ERBB2, FKBP4, GBA2, GORASP2, BEX1, NAF1, ATP6AP2, DYNLL2, DDC, AMFR, XPNPEP2, MTMR10, ADGRA3, MTMR4, TBC1D12, STRBP, RNF128, ACVR1B, TMEM144, KLHL13, INSR, HMOX2, IBA57, ANXA13, SLC7A8, SLC25A23, PPARGC1A, TYSND1, SH3YL1, APIP, ANKS1A, TBC1D13, CLPTM1, SEC62, WLS, FAM81A, RENBP, ATP6V0D1, MTR, AQP11, NOCT, VAPB, ISCU, PGGHG, UTP18, NAA10, DEDD, ANPEP, ISCA2, NUDT13, XPA, ROGDI, MGRN1, TTYH2, SESN2, ARF5, AKR7A2, PLEKHA7, ATP1A1, FAM149A, HS1BP3, MARCHF8, RETREG2, ABHD11, PEX1, CNDP2, PLXNB1, LAD1, SLC16A9, CIAPIN1, CHP1, MTX1, MRPS5, TMEM9, ATP1B1, WNK1, SFXN1, GMPR2, CNTFR, BBS2, AHCYL2, ERMP1, MIGA1, TEX264, MICALL1, ITGA6, PARD6B, LRPAP1, MTX2, SLC25A39, CA2, PKP4, NHERF1, NAA60, MYO6, ACSS3, GMDS, NOAZFP, BAMBI, BEX3, SGK1, THUMPD1, GDF9, GPAT3, ATP6V1H, OSBPL9, CLDN10, CPT1A, C15orf40, GPC4, SLC19A1, SMARCA1, EPS8, NIT2, RCBTB1, TEX2, SEMA3B, PITRM1, CD164

Column: Table_1.XLSX-Supplementary_table_S1-6-Gene_Name
Genes (350): S100A6, OSBPL5, C18orf21, CRISPLD2, FOXO4, ASPDH, CHRDL1, VCAN, COL16A1, ANXA2, TJP1, OLFM1, SMO, CALCRL, ALS2CL, VCL, PHLDA2, EDNRB, CLEC3B, PCDH1, ADAM9, PXDN, HIP1, BCL6B, TSC22D3, CARMIL1, B4GALT2, FAM171A1, MAL2, MCF2L, BMPR2, PLCD1, LONRF3, COL4A5, MMP15, ARL15, LTBP3, PRRG2, SPARC, LUZP1, PTPRB, COL4A2, STXBP6, ANGPTL2, TRIM13, CDC42EP1, ELN, CD44, LZTS2, ABLIM3, CD209, MINDY1, NPR1, ECM1, MCAM, TMEM243, SLC38A2, CPE, CAMTA2, ITGB4, EHD2, TSPAN13, PLAU, RCN3, PHACTR2, ZNF205, CTIF, SPRY1, PKD1, RHOJ, PPL, BMP4, FLVCR2, HSF4, RAPGEF3, MEX3D, TGM2, NHERF2, SMAD7, RHBDF1, MYH14, RIPOR1, TMEM100, LYZ, PLXND1, TNS1, SEL1L3, TAPT1, KCTD9, RAPGEF1, B4GALT5, CYB561, TMEM184B, CD9, PARD3B, SLC39A1, TCTN2, CDC42EP3, PAK4, FAM53B, DKK3, ADGRL2, BAIAP2, COL6A1, FBXO9, CD276, OTUD7B, ETV3, AGRN, PEX14, GGT7, ROBO4, PPP1R15A, PHLDA1, CCDC3, S100A14, MAGI3, AIDA, CITED2, NFE2L1, DAB2IP, COL12A1, NPC2, CYB5R3, FLT1, EGR1, PTPRS, PLAC9, CAPG, LMNA, KDELR3, FAT1, MDK, ITIH5, KIAA1217, TPM4, TNS2, KREMEN1, TBX3, DDR2, TEK, P4HA2, TENT4A, ALCAM, PRSS23, LPCAT3, CTNNA1, COL6A5, NPR2, CAV2, BCAM, PTPRM, JADE3, FOS, MARK4, CAVIN2, SLC44A1, CCDC9B, ZCCHC14, PTGFRN, ATF3, ACTR1B, LTBR, TENT5A, VWF, SGCE, EMILIN2, LDLR, RAB15, C2CD2, TBX2, CCL2, CD93, MMP23B, CCN2, AFDN, FGFR2, SERTAD1, CMTM8, LAMA4, FZD7, CALCOCO1, FKBP10, KANK3, RBMS2, SPOCK2, MBIP, JUNB, AEBP1, LOX, ENG, NIBAN2, MID1IP1, COL14A1, SPNS2, EPAS1, COL5A2, FHIP1B, ARHGAP21, BMPER, ECE1, MYO1D, SAMD4B, BRD3, CLEC14A, RB1CC1, SCARF2, GEM, MATN2, JUP, TMEM204, MMP2, TGFB2, ACVR1, NQO1, ARAP3, IL17B, SUN1, KLF4, FOXP4, HSPA12B, LGALS3, ATN1, GJA5, OSBPL6, TBXAS1, ANO10, SPTAN1, SLIT2, PLS3, FERMT2, FBN1, DYNLL1, ARHGEF15, GARRE1, EPHA2, CAPN2, ADGRL4, TAX1BP3, TP53BP2, ITGA3, GFPT1, NALF2, HS6ST1, PLCB3, NAXD, SOD3, PECAM1, FBLN1, LRP6, CCDC80, RAMP2, DIPK2B, TRIO, FGFR1, RAB23, ADAMTS1, CD151, HYAL2, DRAM1, SLIT3, SMAD1, CUX1, SPARCL1, GALNT18, ATOH8, PLD2, ADAMTS2, ITSN1, ASAH1, RASIP1, CCN1, ANGPT1, MACF1, UNC5B, UACA, SLCO2A1, OLA1, PI16, TRPM4, DPYSL2, OCLN, HYCC1, MIF4GD, AHR, MPP7, CLDN9, COL6A3, PDE4B, CAMSAP2, ARHGAP29, ALOX5, ADGRD1, MAFF, SRPX, FCN2, F3, CAV1, FHL5, TMEM98, RGCC, CAVIN3, VEGFA, HTRA1, MRC2, KCTD12, CALHM2, LRP11, RUSC2, ADGRF5, NRP1, COL3A1, RIN2, CD248, NTRK2, PTPN21, SEMA3G, ISM1, FLRT3, SMAD3, PLK2, LHFPL6, SMAD6, TIMP1, KDR, CEMIP2, DUSP1, JCAD, IGSF3, ABHD4, STEAP4, COL21A1, GGA1, VSTM4, MYO1C, DOCK9, TLE2, COL5A1, MFAP2, C1orf115, FZD4, LOXL1, OSBPL3, LIMCH1, ENC1, ATP2B4, RAPGEF5, TRAF3IP2, GIT1, CPED1

Column: Table_1.XLSX-Supplementary_table_S1-7-Gene_Name
Genes (334): LIPE, CDK16, BIN1, CCNG1, TPRKB, LDHA, AMOT, NUTF2, TPM1, NFKBIL1, KAT2B, CHCHD5, ZNF106, COPS7A, TUBA4A, LNPK, MACROD1, PHTF2, GPC1, YIF1B, ZNF524, MEDAG, PLIN4, PPP2CA, ALCAM, TM2D3, PCMTD1, MEF2A, SMIM8, AAGAB, UBR3, SLC16A5, TIMM8B, FLNC, EML1, CCDC124, IRS1, SYNPO2, ATL2, AIMP1, GYS1, PRKAG1, CRY2, SLC25A25, PDLIM3, RABGGTA, C19orf47, MAP1LC3A, LPIN1, TGFB2, DUSP10, SELENOI, CCDC142, USF2, NAA50, PPM1J, FXR1, TXNL4A, HDGFL2, TMEM160, ABHD6, UXS1, MEMO1, EMG1, DCAF8, SPR, COPS4, RWDD1, CHURC1, MID1IP1, ELOC, PSMD11, TMEM242, DES, SLC41A3, ADCY9, CCDC43, ZNHIT2, BLMH, SNF8, WIPF3, FZD7, METAP1, MKNK2, ECPAS, WDR83OS, COPS8, PYGO1, DYRK1B, TEX9, SNRPC, FHL1, NFIX, ENO3, KIF1B, UBXN1, AK1, PHKB, DNPEP, EEF2K, GTF2E2, MAPKAPK2, CAMK2G, LZTFL1, EPB41L4B, AKT1S1, MCU, PFDN4, NTPCR, ADSL, EIF1, MAPRE3, GAPDH, TESK1, NAMPT, ULK1, RABAC1, PEBP4, PHKA1, CDIP1, TMEM9B, RPS28, SMPD1, IL13RA1, PDZRN3, GNPAT, SLC22A16, FHOD1, CARNS1, FUNDC2, APOD, NUDT15, PARVB, SLN, TMEM109, BAG3, LIMK1, ELMOD3, LIN7B, UCHL5, SGCA, KCMF1, TTC4, PRKAB2, MRPS18A, RAD23A, PABPC4, ALDOC, NXN, GKAP1, MRPL52, CALM3, PLK2, CNRIP1, HSF1, PYGM, APIP, MAP3K20, PLPP7, ARIH2, COL5A3, RBM38, GYG1, SNUPN, PRKACA, SYPL1, FBXO32, USP25, CUL5, HYAL3, CUL4A, EEF1D, SGCD, RAF1, SCN1B, SLAIN2, PCOLCE, CLTB, ZNF768, FBXO31, HTRA3, KPNA3, COL15A1, STRAP, HOMER1, ERC1, RUSC2, PLEKHM2, TNFRSF12A, POLR3D, PLEKHF1, AGL, UBALD1, HSPA1L, UBAP2, SH3BGR, CSDE1, E2F6, ZNF205, RPL27, GPRC5B, ASPDH, SLC16A3, P2RY1, JPH1, PGAM2, HSPB8, ARFGEF2, CRAT, MRPL15, CALM1, DNAJB5, PFKM, HBS1L, SELENOM, ENHO, KPNA1, DYSF, MBD3, SLC2A12, PACSIN3, HCFC1R1, RAB1B, PRXL2B, FAM174A, ZFAND5, FBLN2, PITHD1, PSME4, PSMC2, RNF157, EPDR1, AVEN, SLC12A2, ASB2, ILRUN, RHEB, ATF3, PTPN4, LRRFIP1, CAPZA2, CNKSR1, USP47, TMEM38A, PLEKHH3, POLH, PSMC5, TEAD4, CCDC80, TSPAN17, ATF4, SMTNL2, PAIP1, MEF2C, PGM1, RPL38, EIF2S2, CIPC, GPD2, NOSTRIN, STUB1, HIKESHI, TEAD1, STAU2, RPS27L, CLIP1, GPD1, TPI1, EIF4EBP1, CACNA2D1, PGK1, WWP1, C1orf21, SMARCD3, COPS3, OSER1, HINT3, PSMD3, YBX1, REEP1, ITGBL1, FASTK, ARAF, FXR2, CNTFR, EIF3J, LRRC28, UBALD2, MICU1, IAH1, TRIP10, SETD7, ARHGEF10L, CDC37L1, COPS5, RPL10A, DVL1, FYCO1, SESN1, PLXDC1, PKDCC, SAV1, UBE2D4, SAP18, EEF1G, IFRD1, PDP1, UCHL3, PPP3CB, DYNC1I1, TPM2, YBX3, LMCD1, DPCD, ZFAND6, MLX, RAD23B, PDK4, RPL31, SIRT2, VLDLR, DCAF6, GRB10, GPI, DRAP1, KLHL41, NAA10, SEL1L3, CUTA, DNAJB2, TIMM17B, KLHL21, EGLN1, MAP1LC3B
